Paper: PMC10764462
Source: Rummagene, which extracts columns of genes from supplementary tables. Genes are given as human symbols even where the study used another organism, and not in the table's order.

Column: 13577_2023_1001_MOESM2_ESM.xlsx-Table_1-Unnamed_2
Caption: Supplementary file2 The mutational profile is overlapping except for low level amplification for KDR, KIT, MYC PDGFRA, RAD21 with 7 to 10 copies detected in the resection specime (XLSX 14 KB)
Genes (21): ASMTL, ATRX, AURKA, CDKN2A, CDKN2B, ERBB3, HNF1B, INPP4B, JAK3, KDM2B, KDR, KIT, KMT2C, MED12, MTOR, MYC, NOD1, NOTCH1, PDGFRA, RAD21, USP6
